Gene lists read by software from the paper's tables and supplementary files (Rummagene). Names were converted to human gene symbols, whatever the organism studied; row order is not kept.

Genes (9): ABCB1 AICDA CDA CDC5L CMPK1 DCK DCTD EPC2 ESR2
Column: mmc1.docx-0-Gene
Caption: Supplementary Table S1

Genes (15): ESR2 FKBP5 MYBBP1A NME7 NT5C3A PARP1 RRM1 RRM2B SH2D5 SLC28A1 SLC28A3 SLC29A1 TENT4A TLE4 TYMS
Column: mmc1.docx-0-Gene_1
Caption: Supplementary Table S1

Paper: PMC8390551
